Paper: PMC12375338
Source: Rummagene, which extracts columns of genes from supplementary tables. Genes are given as human symbols even where the study used another organism, and not in the table's order.

Column: DESC-28-e70067-s001.docx-3-Unnamed_0
Genes (17): RPS17, RPS24, RPS26, HTR1E, RPS19, RPS27, RPS25, RPS20, RPS13, RPS15, RPS21, RPS29, FAU, RPS23, RPS16, RPS18, RPS28

Column: DESC-28-e70067-s001.docx-5-Unnamed_0
Genes (11): RPS24, RPS25, RPS26, RPS17, RPS18, RPS20, RPS15, RPS28, RPS27, RPS16, RPS23
